Gene lists read by software from the paper's tables and supplementary files (Rummagene). Names were converted to human gene symbols, whatever the organism studied; row order is not kept.

Genes (278): ABCB9, ACSL6, ACTR5, AHI1, AMBRA1, ANKRD44, ANKRD63, ANP32E, AP3B2, ARHGAP1, ARL6IP4, ARVCF, AS3MT, ASPHD1, ATF4, ATG13, ATP5MK, ATPAF2, BAG5, BCL11B, BCL9, BDNF, BTBD18, CACNA1C, CACNA1I, CACNB2, CALN1, CDC45, CDK2AP1, CENPM, CHGB, CHI3L1, CHRM4, CHRNA3, CHRNA5, CHRNA7, CHRNB4, CILP2, CKB, CLDN5, CLP1, CLU, CMYA5, CNNM2, CNOT1, CNR1, CNTNAP2, COMT, COQ10B, CPEB1, CPLX2, CR1L, CREB3L1, CSMD1, CYP17A1, DDR1, DGCR2, DGCR6, DGKI, DGKZ, DISC1, DNAJC19, DOC2A, DOP1B, DPYD, DRD1, DRD2, DRD4, DRG2, DTNBP1, EFHD1, EGR1, EMX1, EP300, ERBB4, ESAM, ETF1, F2, FANCL, FES, FIMP1, FLRT2, FURIN, FXR1, GABBR1, GABRB3, GAD1, GALNT10, GATAD2A, GID4, GIGYF2, GJA8, GLT8D1, GNB1L, GNL3, GRIA1, GRIA4, GRIN2B, GRK3, GRM3, GSTM1, H2BC11, H2BC13, H3C1, HAPLN4, HARBI1, HCN1, HINT1, HIRIP3, HPF1, HS3ST3B1, HSPA9, HSPD1, HTR2A, HYKK, IGSF9B, IL1B, IMMP2L, INO80E, IREB2, ITIH1, ITIH3, ITIH4, KALRN, KCNB1, KCNJ13, KCNN3, KCNV1, KCTD13, KDM4A, KLC1, KMT5A, LCAT, MAD1L1, MAGI2, MAN2A1, MAN2A2, MAOA, MARS2, MAU2, MDGA1, MDK, MED19, MEF2C, MMP16, MPC2, MPHOSPH9, MSANTD2, MSL2, MTRFR, MUSTN1, NAB2, NAGA, NDUFA6, NDUFV2, NEK1, NEK4, NGEF, NISCH, NKAPL, NOS1, NOTCH2, NOTCH4, NPAS3, NPY, NR4A2, NRG1, NRGN, NSD3, NT5C2, NT5DC2, NXPH4, OGFOD2, PAK2, PAM, PBRM1, PBX4, PCCB, PCDHA8, PDE4B, PGBD1, PHETA2, PHF3, PITPNM2, PLA2G15, PLCB2, PLCD4, PLCH2, PLCL1, PPP1R13B, PPP1R16B, PRKAB2, PRKCA, PRKG1, PRODH, PRR12, PRSS16, PTGIS, PTPRN2, RANBP1, RAPGEF6, RELN, RFTN2, RGS4, RGS6, RILPL2, RLBP1, RRAS, RRN3, RTN4R, SATB2, SBNO1, SCAF1, SCG2, SEPTIN3, SERPIND1, SEZ6L2, SF3B1, SFXN2, SLC1A2, SLC1A3, SLC25A1, SLC32A1, SLC38A7, SLC39A8, SLC45A1, SLC6A3, SMDT1, SMG6, SNAP29, SNAP91, SNRPN, SNX19, SPATS2L, SPCS1, SREBF1, SRPK2, SRR, ST8SIA2, SUGP1, SYN2, TAOK2, TBX1, TBX6, TCF20, TCF4, THOC7, TLCD3B, TM6SF2, TMEM219, TNFRSF13C, TOM1L2, TRANK1, TRMT2A, TRMT61A, TSR1, TSSK6, TYW5, UFD1, UHMK1, UQCC5, VRK2, VSIG2, WBP1L, WBP2NL, XRCC3, YPEL4, ZDHHC2, ZDHHC5, ZDHHC8, ZFYVE21, ZKSCAN3, ZKSCAN4, ZKSCAN8, ZNF408, ZSCAN12, ZSCAN2, ZSWIM6
Column: 41467_2020_16884_MOESM6_ESM.xlsx-Sheet1-Supplementary_Table_4_Top3b-KO_mouse_brain_exhibits_significant_reduction_of_Pol_II_signals_for_many_schizophrenia-related
Caption: 0.05 in Top3β-KO mice without and with FC, respectively (Supplementary Fig. 12a; Supplementary Table **4**)  Supplemental Table 4

Paper: PMC7305123
